Paper: PMC10629039
Gene lists read by software from the paper's tables and supplementary files (Rummagene). Names were converted to human gene symbols, whatever the organism studied; row order is not kept.

Column: 12944_2023_Article_1952.nxml--Name
Caption: the samples, subjected to lysis on ice, and then centrifuged at a speed of **1**  List of all antibodies used in the studyβ-actinCHATeNOSKeap1Mfn1Mfn2MTCO1NDUFB8Nrf2PGP9.5SDHASIRT1THUQCRC2
Genes (9): CHAT, MT-CO1, NDUFB8, NOS3, SDHA, SIRT1, TH, UCHL1, UQCRC2
